Gene lists read by software from the paper's tables and supplementary files (Rummagene). Names were converted to human gene symbols, whatever the organism studied; row order is not kept.

Genes (17): BIRC3 DCTN2 FGFR1 FASN CSNK2B SUPT16H RPL13A GNAI2 MTOR DDB1 CTSL CLTC HSPA2 PRPF19 FBXW11 PRPF8 NDC80
Column: SMS-35-e70012.nxml-TABLE_3-Gene_name

Genes (16): MTOR FASN CSNK2B FBXW11 NDC80 DDB1 CTSL HSPA2 RPL13A PRPF8 SUPT16H FGFR1 PRPF19 DCTN2 CLTC GNAI2
Column: SMS-35-e70012-s001.docx-0-Candidate_genes

Paper: PMC11701344
